Paper: PMC4105553
Gene lists read by software from the paper's tables and supplementary files (Rummagene). Names were converted to human gene symbols, whatever the organism studied; row order is not kept.

Column: 1471-2318-14-83.nxml--Interview
Caption: Six family caregivers agreed to participate. Table **2**  Characteristics of participating family caregiversC1C2C3C4C5C6
Genes (5): C2 C3 C4A C5 C6
